Paper: PMC5802156
Source: Rummagene, which extracts columns of genes from supplementary tables. Genes are given as human symbols even where the study used another organism, and not in the table's order.

Column: mmr-17-03-3465.nxml--Gene
Caption: 299 down-regulated genes, were obtained between senescent cells and non-senescent cells (Tables I and **II**)  Top 15 downregulated differentially expressed genes with |log2(FC)|>2 and P<0.05GTPBP8GPATCH2LOC441461IQCCZNF347TMEM74BF2RL2ATG4BRBM26-AS1UBALD1CSTF3-AS1OBSL1ALPK1LOC155060C1orf116
Genes (11): ALPK1 ATG4B C1orf116 F2RL2 GPATCH2 GTPBP8 IQCC OBSL1 TMEM74B UBALD1 ZNF347
